Gene lists read by software from the paper's tables and supplementary files (Rummagene). Names were converted to human gene symbols, whatever the organism studied; row order is not kept.

Genes (1884): STX12 CBLC CSF1R SMAD1 PIAS2 PEX5 CSF2 EIF2AK4 UBE2D1 POLR3B IL1R2 DDOST PIK3R4 FGF9 PPM1B CAV1 AIFM1 M6PR FZD1 TRPC1 VPS4A GADD45G ADCY1 STUB1 ATP6V1B1 ADIPOQ PPP2CB TRAF6 PTEN HGF IL24 CALM3 CPT1B SHC3 ATP6V0C EIF2AK2 ITGA7 JAK3 CXCR4 CPT2 KLRC2 INPP5K CXCL10 TNFRSF6B TNFSF8 CRYAB DFFA NOX3 PLA2G4D IL9R SSH2 TPO RNF5 HLA-DMA CREBBP PPM1A SLC9A1 PREX1 IL17RA INHBA PRDX1 BMP8A CSNK2A2 CDK1 TP53 PSMB10 PSMA1 ANAPC2 GRK6 GABARAPL2 SMAD3 FGF19 GNG13 SESN1 VPS4B TRIM32 GNA15 DERL3 TNNC1 SRP9 POLR2L SEC24D TBL1XR1 SMAD2 UBQLN1 CLDN6 IFNGR1 PTPRC CARD6 CASP1 DERL2 IL22RA2 GBP1 KDR GH2 SLC11A2 ATXN3L THBS4 LAPTM5 PRRT2 TICAM1 INSRR CASP7 CCND3 FZD7 LTBR TRAF2 VAMP7 FABP4 WASL SOCS7 IRF9 GNAI2 NOD1 FGR ERCC8 TNFRSF25 YKT6 CACYBP ATP2A1 STX4 HSPA1L BAK1 ASAP1 PIK3R2 KITLG IKBKG EIF4E2 GNG7 TLR5 ITGAL MAP3K8 TXK IRF3 CD70 KSR1 VPS37B DKK4 RASSF5 CANX FCGR2A NFATC2 RCHY1 DEFB103A PLCG1 EZR CXCL1 TGFA DGKZ DTX2 HIF1A CHRM4 ARHGEF1 MAP3K12 SFTPD PIK3CD CIITA NFATC3 ULK2 ATP6V0B GRK7 ITGB7 PIP5K1B SERPINB5 CLDN2 PF4V1 CD74 STAM2 TNFRSF10A ARPC2 FAF1 PRKAA1 THBS3 BECN1 MAML2 TLR4 FOXO3 ARHGAP35 SSH3 ADCY6 DVL1 FABP3 ITGA6 UBC SH3GLB2 SPHK1 ITGA4 FADD PLAA PIK3C2A ADRB3 NCKAP1L KIR2DL4 SRP19 CNTFR PSMA2 MAP2K2 LAT E2F4 CCNG2 CX3CL1 CASP6 DTX4 PEX14 PTPN5 ACOX3 DNM1L PSMC6 CSF2RA NGLY1 PPP2R1B TAPBP ARSB RPS6KA5 GRM1 RPS6KA1 IFNL1 GNG5 GRIN2D CYFIP1 GK2 CDC16 PLCB1 MAP3K4 DEFA5 PLTP PRKAR1B PREB P4HB DIAPH2 BMPR1B CYCS ATP6V0A2 MDM4 ATP6V1E1 PRKCSH PSMD8 CCL7 DCN NFKB2 IRAK2 FGF6 SORT1 POMP POLR2H MAPK8 GNAS TNFSF15 ERBIN PRLR TBL1Y BMPR1A FCAR RFNG PDE1A NOXO1 FZD4 ADCY7 APH1A CTSB TNFRSF19 PEX11A ITGAM ATG3 INPP5A PRKAR2B DGKH RELA IGF2R RFXANK NFATC4 IRF8 HMGA1 CYP27B1 CTBP1 RPS6KA3 NGF ANAPC4 GAB1 PSMA4 AP4S1 MYL7 ASAP2 CACNA1I PLA2G12B IL12B PDCD6IP GLA PPP2CA FASLG RIGI DNM2 B2M LTB4R2 HES1 CXCL6 CDC23 AKT1 ACKR3 LMNA PSMD12 ITPR3 CD4 HLA-DMB CTNNA1 ITPKB MYL10 CLTB ABCD2 UBE2D3 INPP5B NTF4 PPP3CB IL6ST PSMB2 RBPJ CSNK2B PTGFR INHBC CXCL16 GNB5 BAX MYL11 ROCK1 SOCS1 PPP5C PLPP2 PHKB HSPA4 MAP3K5 IL9 RXRA CUL5 MYL5 BIRC3 IFNA14 ADGRB1 RPS6KA6 SCD5 RAC3 CSF2RB CFL1 CACNA1B ADORA2A CSNK1A1 ARPC3 PIK3R3 PLCB4 NLK MAPK8IP3 CYP8B1 ATXN3 PITX2 CSF1 KEAP1 PPP2R5C LIMK1 IL11 TAB1 UBE2D2 POLR2E SRF HTR2A WNT10B PERP ATR ACTN3 CTNNA2 PDGFRB ATP6V0A1 SOD1 LFNG CLTC CCND1 CDC25B IFNG STT3A CHD8 CHRM2 DYNC1I2 TNFRSF10C MAP2K5 IFNGR2 AVPR1A PARD3 MAPT CYBB SCP2 CXCR6 CXCL13 DGKD TSG101 PPID GGA2 ATP6V1A TYK2 WASF2 FZD10 PLCB3 FABP1 SMAD5 PRL VAMP2 TXNDC5 RPN2 FGF21 RAF1 SSR1 SPHK2 PSMD3 PEX10 MAP3K2 INPP5D ABL2 PSMD1 CD40 ECSIT PORCN MAPK12 PIAS4 FST TGFB2 RRM2 TGFB3 PSTPIP1 MAP3K10 IDH1 SHC1 MAVS UBE2V1 WNT8B CAV3 IFNK SRP14 CALML3 PLA2R1 HSPD1 ADAM17 KAT2B DKK2 SP1 DDIT4 GRK1 EDNRB MAP3K11 IFNA16 TNFRSF4 KIR3DL1 MAP4K4 ARHGEF7 IRAK4 CCNG1 SMAD7 LEFTY2 NRAS HMGCS2 MAPKAPK5 TSC2 TNFRSF17 STX7 BAG4 CCNB2 CAMK2G PSEN1 CCL22 GNG12 PLCZ1 NR1H3 CALM1 PLCG2 VAV1 CEBPB IFNA13 AP1M1 THY1 SP100 FGF3 ITGB8 CCR10 OLR1 RAPGEF4 PRKAR1A SEC61A2 PDGFC PPBP CREB1 TFDP1 PEX12 AMPH CCL3 ITPKA JUND INPP4B RAC2 SEC24A ELMO1 CCNE1 CHEK1 F2 NRG3 VDR POLR2F UBA1 PYDC1 INPPL1 SOCS5 C1R NOX4 PI4K2A HSPA1A PRKACB PRKCZ HLA-DRA CASP12 HYOU1 EI24 ENDOG IL22RA1 PEX7 DDB1 DUSP4 SCD GRK3 NCF1 ITGA11 IL6R TNFRSF13C TNFRSF11A SEC23A AP3B1 HSPA9 ICAM1 STAMBP CTSE STAT6 ID3 TNFSF10 RAD50 SGSH CDK4 RPS6KB1 MYH9 PSME2 ULK1 MKNK2 SH2D2A MRC2 TAP2 AREG ITK ANAPC10 FLNC RASGRP2 ACTN1 LTBP1 ITGA1 PEX11B KLRC4 GAS2 NFKB1 ADCY4 ACADL ANAPC7 CXCL5 TANK CSNK1A1L BRAF VEGFB DFFB STAT4 IL17RB PSMD13 ERBB2 H3C14 XDH SMURF1 LDLR ID2 MAP2K3 MAP4K3 EHHADH PLAU BDNF UBXN6 PCK2 GNAQ GNG2 CHMP2A KIR2DL2 CPT1C DLL1 TNFRSF18 NFYC YWHAQ RIPK1 PPP3R2 MAP3K1 NTSR1 IL18R1 PSMD4 WNT5A IL5RA AP2A2 ILK GNA12 ERN1 IFNA6 GNB2 AKT2 IKBKB KIR2DS4 RAP1B IL17B RAB11A CYSLTR2 FGF1 PFN4 WNT1 ASAP3 TAP1 MKNK1 FBXW11 PTPN2 NCK1 MMP2 GNGT2 CYFIP2 ADCY2 RASA1 NOTCH3 STX1A GRIN1 SPRY3 MARCKS AP1B1 CDC27 PLD2 MDM2 FCGR2C XIAP MTOR DAD1 PSMD11 CXCL14 PTPN7 ACTN4 FN1 GRK5 PSMC2 SUGT1 BMP5 PSMB1 FOSL1 INPP4A TBL1X HLA-C SMAD9 SAR1B PLN C3 NUMB SHC4 TGFBR2 CACNA1H TRAF1 CALR IFNLR1 ITGB6 BCL3 ADCY3 MFNG DUSP1 FLNB YY1 IKBKE SEC31A SSH1 PSEN2 CALM2 TBK1 GNGT1 STAT5A LY96 CAV2 MAP3K13 ATP2A3 PTK2 SORBS1 NOS3 ACTG1 TCIRG1 CAMP DOCK2 HLA-DQA1 IL1B CTSA CXCR1 NSFL1C KIT IL19 BAG1 PPP1R15A ABL1 STX1B TIMP1 MYL12B RPTOR EIF2AK1 AMHR2 ACVR2A CDS2 POLR3H TKFC BAIAP2 DNAJC10 DTX3L SYNJ2 UBE2V2 OTUD5 PSMA8 PEX13 IRF4 PHKG2 DAO CXCL9 PAK5 CISH NCKAP1 IL23R IQGAP3 PIM1 BDKRB1 IL10RA BMP2 OSMR INPP5J GNAI3 ITGAD NDUFA13 CHEK2 AVPR1B ITGA9 ITGA8 RBPJL MBTPS1 WNT2 MAPK9 ARHGAP5 CIRSR STAT5B PLPP3 HTR2C FGF10 IL21R CHUK SELENOS TLR6 STX6 PIK3R1 ARRB2 CLTA OXTR CCNB1 PFN2 ARRB1 WASF1 CHRD IL1A NOX1 CAMK2A ADCY9 SPRED1 AP2B1 HLA-DRB5 NLRP3 GRB2 MYC CACNA1G TUBA1B DUSP2 MET IGF1 TGFBR1 ATF1 CFL2 EPN1 CRLF2 PLCD3 MYH14 CTNNA3 STX10 CTSK TAB2 GNB1 NOTCH4 CXCR2 NCSTN CD36 NLRP2 TNFRSF10D DAB2 ATP6V1D TIAM2 PDPK1 GNB4 E2F5 BCL10 MPL NCOR2 ERO1A IL6 FBXW7 PPARA ERBB3 LIFR IFNL3 IL25 ARPC4 ULK3 MOS SAE1 IFNAR2 ERP29 TNFSF13 IFIT2 PAK6 CXCR3 FLT3 ITGA5 PSMB3 DKK1 LRP5 HLA-A NOS1 CDK6 GNA14 SIAH1 CTNNBIP1 KLRC3 APC2 PLA2G6 MECOM RASGRP1 AZI2 PSMA3 HLA-F CER1 AP1G1 CFLAR RPN1 NFYB PSMD2 MAML3 ID1 SEC61G AP3S2 KIR3DL3 HCK PEX19 SCARB1 TNFRSF1B DAAM1 DNAJB11 STT3B CCKAR UBE3A UBE2E2 LEF1 MAP3K3 CCL11 PI4K2B MARCKSL1 PPP2R5D HSPA4L NF1 CARD8 DVL3 IL2RG IL20 INS OAS1 NTRK1 TLR7 CDKN1A EDAR PLA2G1B CXCL11 SCIN CCL5 SPRY2 HLA-DPA1 HDAC2 SLC27A1 HLA-DRB1 CCL21 WNT6 ATG7 AP2M1 PEX11G CDC42 IL13RA2 ARF6 AP2S1 CCL16 HLA-DOB WNT16 MAP2K1 CTF1 PSMD14 MAP2K7 WNT2B PEX6 CD68 JAG2 CHMP6 DVL2 MMP1 CD8B HRH2 TIFA HTR6 CBL STK3 RRAS MYD88 SMURF2 SFRP5 PIP4K2A TUBA4A PTCRA SNAP25 SEC61B WNT10A FGFR1 IFI30 SENP2 IL1R1 HSPB1 HLA-DRB4 PPM1D ATP2A2 SIPA1 PLCD1 GGA3 NLRX1 SEC23B ANAPC5 CCL4L1 CHP2 TUBA1C CCL2 PSME1 CDC34 HRH1 ELK4 WIF1 LSP1 ACADM TUBB MAX PLA2G4B FGF18 WNT7A CTNNB1 BBC3 GNG8 DNM1 AP4M1 CCL4 ARPC5L NODAL FZD9 DLL4 ATP6V1F IRF5 RNF125 GNG10 ACVR1B IL13RA1 OCLN CCR2 IFIH1 AGAP1 MAP3K7 PEX26 KRAS RBX1 CLEC4M IL4R SH3GL1 PPP2R5E HLA-DPB1 STX3 ELOB KAT2A RPS6KB2 CALML5 CCL3L3 IL2RB DGKA PLPP1 WNT8A GDF6 TSLP ADCY8 PLA2G10 CD27 MAP3K14 RBL1 EREG BAG2 ITGA2 CPT1A LMAN1 TBKBP1 STAT1 IFNL2 RAP1A FBXO6 CASP2 IL15RA IRF1 VEGFA PIN1 NFATC1 PTGS2 PLA2G2C STING1 MYL12A MMP9 ABCD3 HBEGF JUN CCL24 PPP1R12A MEFV HES5 SELP NFKBIZ SH3GLB1 DUOX2 RPS6KA4 CCL4L2 HLA-DQB1 PPP3R1 AP4B1 ITGB3 UBQLN2 DOCK1 CXCL3 PLD1 LTA ITPR1 FGF8 MRE11 PLSCR1 IL10RB CYP7A1 PTPN6 APOA1 DAXX SAR1A PFN1 AP4E1 CD209 PPP1CA TRHR VCP ACSL3 DEFB4A MAPK3 ARPC1B ITGB4 EPS15 CCNB3 ACVR1 TCF7 SPI1 EIF4E HSP90AA1 CCL26 IQGAP1 MYLK2 NEU1 IRAK1 TP53I3 ITGAE WNT3A SESN3 BCL2 CYSLTR1 SREBF1 SNAP23 VAV2 SH3KBP1 ACSL1 ARSG HLA-DQB3 FAS CDKN2A MAPKAPK2 VASP CYP27A1 IGF1R HSP90B1 GSK3B SMAD4 SOS2 BMP6 TLR2 POLR2K SMAP2 DGKE MMP7 IDS PSMA6 EP300 ITPR2 CSNK1E TRADD FBXO4 RYR3 GDF5 CCL13 STK11 IL18 CD38 ADCY5 RBSN BCL2L1 IFNA8 IL20RA RAD23B FLT1 IQGAP2 WWP1 BMP4 HLA-DRB3 ITGB1 POLR3F VCL LHCGR GRK2 IFNA21 PRKCA FGF7 VEGFD BAD F3 SHC2 HTR5A INPP5E HGS CD80 ACOX2 PLA2G4F AQP7 CDKN2B ACP5 NOTCH1 PARD6G HTR2B PPP3CA NFKBIB FZD6 PRKCI LDLRAP1 WNT4 GK UBA7 ITCH MAPK4 RAPGEF3 SEC24C DBI ROCK2 VTI1A SOX17 ITGB2 UBE2I JAK2 TNFSF11 TLR3 FGD3 RAB5A CHMP2B CUL1 TNFSF14 RAB5C ATF4 IFNA4 GADD45B RUVBL1 CUL4A CR1 TGFB1 GNA11 PIP5K1C IRF7 IFNB1 OSM PI4KA IFNA10 EDA2R MAP2K6 CCR9 VTI1B ISG15 MAP4K2 RPS6 FZD5 PLA2G3 GRK4 PDIA4 TRAF3 TNFSF18 CCL20 PAK2 PSMC4 ARSA MAPK6 IL21 ARPC1A CAPN1 POLR1D RASGRF1 PSMC3 CSF3 APOA2 SKP1 CTSL LEP CCL3L1 HLA-G PRKRA PTPN11 IFNA7 MYLK EPOR FZR1 RIPK2 FGF20 CLDN7 HSPH1 ERO1B CUL3 DHX58 IL23A IL4 SFRP1 CASP4 NLRC4 CHRNA2 NFE2L2 STAT2 SSR4 ACVR1C PLA2G2F NAE1 GALNS ATP6V1B2 XBP1 TNFSF13B ACSL6 SNF8 PRKCG PAK1 FGF23 NCK2 SOD2 CXCL2 IFNA2 BCAR1 PIP5K1A LIMK2 PRKCB CASP9 TFRC EPO PDGFRA LYN POLR3A CDKN1B ID4 VAMP8 XCL1 DRD1 WNT9B MAP3K20 HLA-DQA2 CAMK2D RAB5B FBXW8 NRG4 PSMB4 IFNAR1 SRC GNG11 TBXA2R ITGAX ABCD1 GHR TSC1 NEDD4 CD14 ANAPC11 CTNND1 IFNA1 ITGB5 PSMB8 NR4A1 ENAH CXCL12 PTGER3 LBP IL22 H4C14 PSMC5 MAML1 PIP4K2C GNA13 WAS RNF7 IGFBP3 XCL2 ATF6 DDX3X F11R DUSP22 EIF2AK3 NKD2 PSMB7 PTGER1 CASP8 GSN IL11RA CASP5 IFIT1 UBE2J1 CCR1 ACSBG2 WNT9A PSMB6 TAB3 ITGA10 PSMD7 IL5 ATP6V0D1 WNT5B HLA-B CAMK4 NCF4 APAF1 MAPK7 LAMP1 ERC1 MAPKAPK3 IMPA2 EEA1 CNTF FLNA IL3RA CCR4 PDIA3 SMAD6 AGTR1 CCND2 PI4KB RABEP1 MAPK10 IL7R PAK4 ADRA1D IL13 TRIP6 RDX MAP3K6 PLCE1 TLR1 ABI2 CRKL RAB7A PSME3 RASA2 PRICKLE1 BIRC2 MLST8 AXIN2 HTRA2 PIK3C2B LRP6 IL33 ACVR2B GH1 CCL23 PPARG DNAJA1 PGF IL12RB1 NPLOC4 VPS28 IL20RB CSNK2A1 RXRB TACR1 UCP1 TP73 ANAPC1 CCL15 GOSR1 NBN ATP6V0D2 PRKX ACSL5 FCGR2B DDIT3 MAPK11 ACTB PPP3CC PTK2B NGFR VANGL1 SEC62 GIT1 PRKCD CXCR5 RICTOR CARD18 ADRA1A HSPBP1 CDK2 PIK3CG FOS TAOK2 CDH5 SERPINB9 CCL27 VAMP1 DTX1 ATP6V1H SNW1 SFRP4 AP1S2 ZFYVE9 BMP8B BDKRB2 AP3D1 CALML6 PPARD LIF TNFSF4 PIAS3 TNFRSF11B CD82 AMH ATG12 ACOX1 MAPK14 CASP10 HLA-DQB2 BST1 MAPK8IP2 RIPK3 KIR2DL1 STMN1 TOLLIP HDAC3 CTSD DGKB AP1S1 ARAF CUL2 BTRC NEDD4L GNAI1 KIR3DL2 RAPGEF2 AP2A1 CTSS ARPC5 TNFSF9 MSN DNAJB1 GAB2 TNFRSF9 GABARAPL1 HERPUD1 INHBB PXN TACR2 PLCD4 ITGAV SIKE1 ADRB1 IFI6 FGFR4 DNAJC3 F2R CRK ATP6V0A4 CCL28 MAPK1 RYR1 ACAA1 PLA2G12A CD8A IFNA5 DNM3 CX3CR1 CYLD PIK3R5 CDC26 GOSR2 CCL25 XCR1 JAM3 CCR5 NTF3 ITGA2B PARP1 TIAM1 PDE1B CCL1 SPRED2 IL2 NCF2 HSPA8 SYK TP53AIP1 CYP4A11 RRM2B PSMB5 CDIPT RRAS2 CCKBR GRM5 PSENEN RHEB SFRP2 PRKAA2 ARHGEF4 SEC24B CD40LG GNG4 WNT7B RET PPP2R5A EIF2S1 GADD45A PLA2G2D DGKQ VAMP5 PMAIP1 AGAP2 BET1 COMP EIF4EBP1 TNFSF12 CCR8 CACNG3 FZD8 PAK3 SHISA5 CAMK2B VPS45 MAPK8IP1 KLRD1 SEC61A1 CARD16 IMPA1 JAM2 IL10 IRF2 APC GSK3A EDNRA PRKN ZBP1 MPO FGFR3 ARFGAP1 MALT1 FZD2 FADS2 CCL8 CCL17 RFX5 CXCL8 IL1RAP INHBE CBLB THBS2 PPP1CB MEF2C UBE2B PLCB2 ITGA3 BTC MRAS LEPR STX16 VPS36 SUMF1 MBL2 FLT4 UFD1 IL3 CHRM1 ADORA2B PRKACG IFNA17 TNFRSF12A PIK3CB TCF7L2 TNF PDIA6 RHOA RYR2 VHL DIAPH3 NFKBIA PLA2G2A PSMD6 DUSP3 CCL18 EIF4E1B SEC63 ATF2 DERL1 STX8 INPP1 PSMA5 VAV3 FRAT1 SKP2 HSPA5 DIAPH1 NOG PSMC1 APOC3 CTBP2 CAB39 PTPRR TNFRSF10B IL2RA PIK3CA SOCS2 OCRL LAMP2 TNFAIP3 PFN3 FRAT2 SH3GL3 CASP3 PPP2R1A CCL14 PDGFA USP8 CD63 SVIP CSF3R UBE2N PLIN1 KLRC1 AKT3 CHRM5 SLC27A4 PARD6B CLDN1 REL ACSBG1 ARHGEF12 CLTCL1 AFDN MAP4K1 PSMB9 NRG1 PLA2G4A PIK3C2G GRIN2A PDE1C CHRNA7 PEX1 ERBB4 VEGFC IL7 DRD5 CDS1 PDGFB STAM PML FGF2 ADRB2 CUL4B ANGPTL4 GABARAP UBE2NL PTAFR SYVN1 EGF GNG3 NTRK2 JAG1 TCF7L1 WNT3 CCR7 SFN IL17A PIK3C3 EGFR ADRA1B ELOC PPP1CC CD86 AXIN1 PLEKHO2 SERPINE1 TLR9 VAMP4 NOSIP HLA-E DTX3 TNFRSF1A CDC37 FZD3 GLB1 HTR4 ATP2B2 MYLK3 ACSL4 ADAR GNS BCAP31 UBA3 GGA1 PPP2R5B HTR7 STEAP3 DIABLO SLC25A5 TICAM2 PYCARD VAMP3 ZMAT3 FBXO2 DGKG RBL2 LGMN CYP4A22 RXRG BET1L RAD23A STAT3 POLR1C SYNJ1 PCK1 WNT11 DNAJC6 MRC1 GIT2 NUMBL ATG5 ATP6AP1 STRADA FCGR3A HRAS NFKBIE SPP1 PRKCE BMPR2 MAP2K4 ARHGEF6 NOD2 RELB IRAK3 GTSE1 RAC1 IL12A CCL19 KIR2DL3 STX5 UBB LPL LEFTY1 IER3 ACTN2 TRIM25 AP3M1 TNFRSF14 DDB2 NOTCH2 PIAS1 PF4 PIDD1 AP1M2 PLA2G2E GNAL ME1 PIP4K2B BRK1 ELK1 FGD1 HLA-DOA RFXAP NRG2 NFYA CCR3 ATF6B BID TNFRSF8 SPRY1 CYBA CHRM3 SEC13 EIF4B UBA2 SLC8A1 MAPK13 CCNE2 BMP7 HSP90AB1 NLRP1 COP1 PRKACA PIKFYVE STX2 AP3S1 RPRM HDAC1 LTB ZFYVE16 JAK1 PSMA7 TNFRSF13B CCR6 PHKA2 MYL9 CXXC4 FGFR2 SOCS4 FCGR1A DAAM2 TIRAP PLA2G4E BRCA1 GNB3 NKD1 CEBPG SOCS3 PLA2G5 TUBA1A CLIP1 SOS1 CDC20 CARD9 RASGRP3 FLT3LG DGKI GRPR GRIN2C THBS1 IL15 NOS2 SESN2 NFAT5 FGF5 DLL3 WASF3 WFS1 APOA5 PARD6A EDA SH3GL2 VCAM1 FGF4 GDF7 PRKAR2A RPS27A RPS6KA2 FCER1G MYL2 UBE2G1 TACR3 ATM
Column: srep02302-s1.xls-S2-Table_S2_-_Condition_Specific_Node_weights
Caption: Supplementary InformationDataset 1

Genes (97): PIM1 IRF9 IFI30 CAMK2G IFNGR2 NFAT5 TLR7 SKP1 VAMP7 INPPL1 PTAFR CUL1 UBE2D3 GNG10 IRF7 CTNNA1 PIAS4 IRF2 PPP1CA JAK3 FCGR1A RFXANK ITGB2 CDKN1A PSMA5 CSF2RA MAPK9 CBL NLRC4 PSME1 CCR1 STAT2 FADD VAMP8 BIRC3 PSMB9 IFNAR2 PSMB2 UBE2D2 IFNAR1 DYNC1I2 TNFRSF1B ADCY3 BCL3 PSMD6 TYK2 LTBR STX2 OAS1 VAMP5 TRAF2 CASP5 TRADD DUSP3 CFLAR EGF GSK3B IFIT2 CYBA EP300 TRAF6 FBXO6 PYCARD PRKACA APC2 ATF6 HSPD1 HLA-F EIF2AK2 IFNGR1 CD38 EIF2AK4 HDAC1 CTSA BECN1 EGFR CAMK2D TBK1 CSF3R CYFIP1 GBP1 RNF7 CXCL10 PSMB3 BIRC2 ITPR1 RELA PSMA6 PIAS1 TAP2 PSMC1 NCF1 CD40 PSME2 FCGR2A VAMP3 PSMC3
Column: srep02302-s1.xls-S12-Table_S12_-_Nodes_unique_to_highest_activity_paths_Path_costs_below_1_-PTB_M
Caption: Supplementary InformationDataset 1

Genes (40): FLNA LEP LTA ARHGEF1 RPS6KA1 EPN1 IQGAP2 CXCL8 DNAJB1 SYVN1 CASP3 CDC16 FN1 ADCY7 HLA-DRB5 MPO GNG2 SMAD3 NCSTN PRDX1 HERPUD1 MFNG LIMK1 DNM1 DOCK2 RPS6KA4 RBX1 SHC1 NCK1 PLD2 HLA-DQB1 PIN1 VAV1 CPT2 ACP5 DDB1 CXCR4 NFE2L2 LFNG MAP4K2
Column: srep02302-s1.xls-S13-Table_S13_-_Nodes_unique_to_highest_activity_paths_Path_costs_below_1_-HC_M
Caption: Supplementary InformationDataset 1

Genes (228): CSNK2B GNA12 CD68 PIP5K1C SLC9A1 TNFRSF1A SUGT1 PIK3R1 STAM SP1 TSG101 IRF1 DIAPH1 PRKAA1 HLA-DRA STAT3 CANX TGFBR2 YKT6 P4HB SLC25A5 RUVBL1 UBE2N MAP3K7 ROCK2 IFI6 GNA13 CALM1 DNAJB11 VCP ATP6V1A MARCKS NFKBIA PLCB2 OCRL HLA-E MDM2 CALR PRKCB HLA-DRB1 NFKB1 IL1B YY1 AKT1 SMAD4 ATP6V0A2 HLA-DMA CREBBP CASP9 RFX5 FOS NOTCH1 CX3CR1 HSP90AB1 EEA1 NEU1 CEBPG NFKBIZ RAC1 INPP5D MTOR IL10 FGR RXRA AP2M1 HSP90AA1 ABL1 HSPA8 GNB1 NLRP3 ILK MSN MAPK1 PSMD2 JUND SRF ACTB CAPN1 ACAA1 RPS6KB2 PSMD1 HLA-A PSMD14 STAT6 CAV1 CTNNB1 TUBA4A CARD9 MYL12A HLA-B NUMB POMP ATP6V0A1 CREB1 GLB1 HLA-DPA1 HYOU1 PFN1 CTSD TUBA1C MYL5 DDIT3 ATP6V0D1 TAPBP MYL12B UBB HSPA5 PIK3R2 ID2 TUBA1B PPP2CA SMAD2 IL10RB CASP1 GNAI2 RAB5C RAD23B IL6 UBE2E2 HLA-DMB LAMP1 ATP6V0B SRC GRB2 PPP1CB IRF8 CDK4 TUBB PSMB1 ACTG1 JAK2 UBA7 TCIRG1 SPI1 VEGFA HIF1A ATP6V0C DBI LAMP2 DIAPH2 CXCL16 RAB7A PPP2R5E UBC RAF1 YWHAQ ATP6V1B2 PTEN HLA-DRB3 PPP1CC HLA-DQA1 DDX3X STAT5B HLA-DRB4 PRKCD IRF5 HCK XBP1 RPS6 ATF4 STX5 CCR6 EZR HSPA4 MAPKAPK3 SYK CAMP UBA1 LY96 PSMB5 TUBA1A CDC37 GNA15 RPS6KB1 RAB5A FCER1G HSPB1 LYN ATP6V1D IKBKG MYH9 ACTN1 ISG15 RAB5B ATP6AP1 TNF STK3 PPP1R15A CD82 PSMB6 MAP3K5 PPP2R1A MAP3K1 RAC2 B2M PTGS2 DERL1 RIPK2 ACTN4 MYC CEBPB PLCG2 PSMD4 IL18 ELOC CD74 ATP6V1F CIITA HSPA1A JUN DUSP1 AXIN1 RHOA NCOR2 RPS27A MAPK3 MYD88 CD36 CTSS TAP1 HSPA1L HSP90B1 STAT5A JAK1 TNFSF10 CD14 UBE2V2 STAT1
Column: srep02302-s1.xls-S14-Table_S14_-_Nodes_common_to_HC_M_and_PTB_M_top_network_Path_costs_below_1
Caption: Supplementary InformationDataset 1

Paper: PMC3725478 (part 2 of 2)
